Source: Rummagene, which extracts columns of genes from supplementary tables. Genes are given as human symbols even where the study used another organism, and not in the table's order.

Genes (12): NOS2, TEP1, AZIN2, HPGDS, DRC9, SCN8A, SPATA7, CD9, DNAI2, METTL3, PIWIL4, ESR2
Column: 13353_2024_Article_910.nxml-Table_6-SSCa

Paper: PMC11561000
